Source: Rummagene, which extracts columns of genes from supplementary tables. Genes are given as human symbols even where the study used another organism, and not in the table's order.

Genes (20): AKT1, BCL2, BRD4, COL10A1, DAPK2, DAPK3, DCP2, EZH2, FBXW7, FRAS1, H2AX, HOXA1, MYC, PLOD2, PTEN, RAC3, SFRP2, SLC7A11, TRPM7, YAP1
Column: 12964_2024_Article_1980.nxml-Table_1-Targets

Genes (8): HNRNPA2B1, HNRNPC, IGF2BP1, IGF2BP2, IGF2BP3, YTHDC2, YTHDF1, YTHDF2
Column: 12964_2024_Article_1980.nxml-Table_2-Readers

Genes (10): CDC6, CYLD, DLGAP5, FLT4, G6PD, ID3, SACK1D, SFMBT2, SLC7A11, TK1
Column: 12964_2024_Article_1980.nxml-Table_2-Targets

Genes (9): APOBEC3B, E2F1, FOXM1, MZF1, SOCS2, TIMP3, UBE2C, USP7, YAP1
Column: 12964_2024_Article_1980.nxml-Table_3-Targets

Genes (10): ALKBH1, ALKBH3, ALKBH5, FTO, IGF2BP1, IGF2BP2, METTL16, METTL3, YTHDC1, YTHDF2
Column: 12964_2024_Article_1980.nxml-Table_4-Targets

Paper: PMC11687105
